Paper: PMC11983858
Gene lists read by software from the paper's tables and supplementary files (Rummagene). Names were converted to human gene symbols, whatever the organism studied; row order is not kept.

Column: 12920_2025_Article_2134.nxml-Table_1-Gene
Genes (8): APC, DVL1, FBXW7, FZD1, LEF1, LRP5, MEIS1, TCF7
